Gene lists read by software from the paper's tables and supplementary files (Rummagene). Names were converted to human gene symbols, whatever the organism studied; row order is not kept.

Genes (8): CEBPA, CEBPB, GAPDH, NQO1, FABP4, SOD1, PPARG, FASN
Column: 11010_2024_5156_MOESM1_ESM.docx-1-Gene

Paper: PMC12048464
